Source: Rummagene, which extracts columns of genes from supplementary tables. Genes are given as human symbols even where the study used another organism, and not in the table's order.

Genes (230): ABHD14A, ABHD14B, ABHD17B, ACSL5, ADARB1, AGFG2, AIP, ALOX5AP, ANKRD44, AP3S2, APBA3, ATP5MC2, ATP6V1H, ATP8B2, BCL11B, BCL2, BIN3, BTBD19, BTLA, BTN3A3, CACHD1, CAPN2, CCDC8, CCNYL1, CCR4, CD2, CD226, CD28, CD3G, CD4, CD5, CDH23, CEACAM1, CFAP97, CHD7, CLMP, CNTNAP5, CORO1A, CORO1B, CORO2A, CTDSP2, CTNNA3, CYP1A1, DAZL, DCTN6, DHRS7, DNAJC6, DNASE2, DNTT, DYNLT4, EDAR, EGLN2, ELK3, ERBB3, ETV3, EXT2, FAM117A, FAM53B, FASLG, FCRL1, FKBP5, FLNB, FYB1, GADD45B, GALK2, GALM, GARIN3, GHITM, GHR, GLRX, GLUD1, GNG12, GPR132, GPSM3, GRAMD2B, GRK6, GSG1L, HECW2, HELB, HHIPL1, HSD11B1, ICAM3, ICOS, IFIT2, IFRD1, IFT122, IFT38, IGFL2, IL10RA, IL24, IL7R, INPP4A, INPP4B, INPP5D, ISCU, ITGB2, KLF13, KRT77, LAMA3, LAPTM5, LAT, LMNA, LPAR6, LRFN3, LRIG1, LTA, LTB, LY9, LYL1, MAN2B1, MAP2K1, MAP3K5, MBD4, MCOLN2, MED15, MED24, MIDEAS, MTCL3, MX1, MXI1, MYCL, NCK2, NFATC2, NOD2, NUP210, OSBPL3, OXNAD1, PA2G4, PBX2, PET117, PIK3IP1, PIP4P2, PLCB2, PLK3, PNKD, POLR2C, POU3F2, PPM1M, PPP1CB, PPP1R18, PPP1R9B, PRDM1, PRDX2, PRKCH, PRRT4, PRSS22, PTK6, PTP4A2, PTPN6, PTPRCAP, RAB4A, RALGAPA1, RASSF3, RASSF5, RFX1, RGS14, RNASE6, RNF145, S100A4, S100A5, SAMHD1, SCML4, SECTM1, SEMA4C, SEPTIN9, SESN1, SH3GL2, SHLD2, SIT1, SKI, SLAMF1, SLC16A6, SLC25A22, SLC25A3, SLC25A42, SLC25A45, SLC50A1, SMAD7, SMC4, SMURF1, SNRK, SORL1, SOX12, SPEF2, SPOCK2, SPTA1, STAT5A, STAT5B, STING1, SYNGR3, TAC3, TAGAP, TAPBPL, TBC1D2B, TEX264, TGFB1, THAP11, THEMIS, THRA, TLE1, TLR9, TMBIM1, TMEM229B, TMEM63A, TNF, TNFSF12, TNFSF12-TNFSF13, TNRC6B, TOX, TRABD2A, TRAF1, TRAT1, TRIM69, TSPAN14, TTC39C, UGDH, UNC13D, UNC80, VSIR, WDR82, WDR83, ZAR1, ZBTB7B, ZC3H7A, ZDHHC12, ZMYND8, ZNF112, ZNF276, ZNF644, ZNF862
Column: ciaa1047_suppl_supplementary-material.docx-5-Unnamed_8
Caption: after initiation. The clinical characteristics of the validation cohort at sampling are detailed in **Supplementary Table 1**  Click here for additional data file

Paper: PMC8096268
